Paper: PMC13671098
Source: Rummagene, which extracts columns of genes from supplementary tables. Genes are given as human symbols even where the study used another organism, and not in the table's order.

Column: JDB-18-e70281-s001.docx-1-Table_S2_Significantly_elevated_or_reduced_biomarkers_among_the_265_measured_by_multiplex_PEA
Genes (8): APOM BMP6 CCL18 GLO1 LGALS4 PDGFB SCGB3A2 TCN2
